Paper: PMC7753072
Gene lists read by software from the paper's tables and supplementary files (Rummagene). Names were converted to human gene symbols, whatever the organism studied; row order is not kept.

Column: fgene-11-595361.nxml--OS_name
Caption: the median risk score. The coefficients of the seven hub genes are shown in **Table 2**  Seven prognosis-associated OS genes with PC in the TCGA dataset were identified by LASSO analysisPLAUCXCL10CXCL9METIL1RNPAHPKD1
Genes (7): MET, PLAU, PKD1, CXCL10, IL1RN, PAH, CXCL9
